Paper: PMC12166084
Gene lists read by software from the paper's tables and supplementary files (Rummagene). Names were converted to human gene symbols, whatever the organism studied; row order is not kept.

Column: 41698_2025_965_MOESM1_ESM.pdf-6-SH2B3
Genes (8): ASXL1, DNMT3A, IDH1, IDH2, PPM1D, SRSF2, TET2, U2AF1

Column: 41698_2025_965_MOESM1_ESM.pdf-7-ASXL1
Genes (11): BCOR, BCORL1, BRCC3, CBL, CEBPA, CREBBP, CUX1, DNMT3A, ETV6, EZH2, FLT3

Column: 41698_2025_965_MOESM1_ESM.pdf-7-GATA2
Genes (11): GNAS, GNB1, IDH1, IDH2, JAK2, MPL, MYD88, NF1, NPM1, NRAS, PTPN11

Column: 41698_2025_965_MOESM1_ESM.pdf-7-RAD21
Genes (11): ATM, KMT2D, RUNX1, SETDB1, SF3B1, SH2B3, SRSF2, STAG2, TET2, U2AF1, ZRSR2

Column: 41698_2025_965_MOESM1_ESM.pdf-7-BRCA1
Genes (10): AR, BRCA2, CHEK2, FOXA1, KRAS, PPM1D, PTEN, RB1, SPOP, TP53

Column: 41698_2025_965_MOESM1_ESM.pdf-7-KDM6A
Genes (8): ARID1A, BAP1, FGFR3, MTOR, PBRM1, PIK3CA, SETD2, VHL

Column: 41698_2025_965_MOESM3_ESM.csv--Gene
Genes (45): AR, ARID1A, ASXL1, ATM, BAP1, BCOR, BCORL1, BRCA1, BRCA2, BRCC3, CBL, CHEK2, CREBBP, CUX1, DNMT3A, ERBB2, EZH2, FLT3, FOXA1, GATA2, GNAS, GNB1, IDH1, IDH2, JAK2, KDM6A, KMT2D, MTOR, MYD88, NF1, PBRM1, PPM1D, RAD21, RUNX1, SETD2, SETDB1, SF3B1, SH2B3, SRSF2, STAG2, TERT, TET2, TP53, U2AF1, ZRSR2

Column: 41698_2025_965_MOESM4_ESM.csv--Gene
Genes (55): AR, ARID1A, ASXL1, ATM, BAP1, BCOR, BCORL1, BRCA1, BRCA2, BRCC3, CBL, CEBPA, CHEK2, CREBBP, CUX1, DNMT3A, ERBB2, ETV6, EZH2, FGFR3, FLT3, FOXA1, GATA2, GNAS, IDH1, IDH2, JAK2, KDM6A, KMT2D, KRAS, LPAR6, MPL, MTOR, NF1, NRAS, PBRM1, PIK3CA, PPM1D, PTEN, PTPN11, RAD21, RB1, RUNX1, SETD2, SETDB1, SF3B1, SPOP, SRSF2, STAG2, TERT, TET2, TP53, U2AF1, VHL, ZRSR2
